Paper: PMC10332812
Source: Rummagene, which extracts columns of genes from supplementary tables. Genes are given as human symbols even where the study used another organism, and not in the table's order.

Column: elife-82597.pdf-15-BCL3
Genes (5): TOP1, TLE3, DMD, TGFB1, H2BC12

Column: elife-82597.pdf-15-SMAD3
Genes (5): TFAP2A, SMAD4, CEBPB, EGR1, CTCF

Column: elife-82597.pdf-15-MYC
Genes (5): BMAL1, E2F2, E2F3, MITF, FOXM1

Column: elife-82597.pdf-16-FAM120A
Genes (6): RRP12, NCBP1, PPRC1, PABPC4, EPRS1, TUFM

Column: elife-82597.pdf-16-H2AZ1
Genes (5): LDHA, MAD2L1, SRSF2, KPNA2, BUB3
